Source: Rummagene, which extracts columns of genes from supplementary tables. Genes are given as human symbols even where the study used another organism, and not in the table's order.

Genes (33): ACADM ACADVL ACOT8 ACOT9 ACSBG1 ALDOA COL1A1 COL4A1 COX6A2 FABP3 GAPDH GFPT1 GPI GYS1 HADHA IDH2 JPH2 MYH6 MYH7 NPPA NPPB PGK1 PGM1 PGM3 POU5F1 PRKAA2 PRKACA PRKAG1 PRKAG2 RYR2 SLC27A6 SOX2 TPI1
Column: 13287_2023_3596_MOESM2_ESM.docx-1-Gene
Caption: Cells were seeded on Matrigel-coated 20 mm coverslips and fixed with 4% PFA for **1**  Additional file 2. Antibodies and Primers

Paper: PMC10712066
